Gene lists read by software from the paper's tables and supplementary files (Rummagene). Names were converted to human gene symbols, whatever the organism studied; row order is not kept.

Genes (12): MT-ATP6 MT-ATP8 MT-CO1 MT-CO2 MT-CO3 MT-CYB MT-ND1 MT-ND2 MT-ND3 MT-ND4 MT-ND5 MT-ND6
Column: cdr-7-54.nxml-Table_1-GENE

Genes (10): MT-ATP6 MT-CO1 MT-CO2 MT-CO3 MT-CYB MT-ND1 MT-ND2 MT-ND3 MT-ND4 MT-ND5
Column: cdr-7-54.nxml-Table_4-Gene

Paper: PMC11724352
